Paper: PMC12063083
Source: Rummagene, which extracts columns of genes from supplementary tables. Genes are given as human symbols even where the study used another organism, and not in the table's order.

Column: vdaf069_suppl_supplementary_table_s1.docx-0-基因
Genes (16): APC, ARAF, ATR, ATRX, FGFR1, MN1, NCOR2, NF1, NOTCH1, NOTCH2, POLD1, PPP2R1A, SMAD3, SOCS1, SUFU, XRCC2
